Paper: PMC12236451
Gene lists read by software from the paper's tables and supplementary files (Rummagene). Names were converted to human gene symbols, whatever the organism studied; row order is not kept.

Column: v1.xml-Table_2-Ensembl_Gene_ID
Genes (8): ATP9A, CD79A, GCOM1, HBG1, JCHAIN, PAX5, PDK2, SHISA4

Column: v1.xml-Table_2-HGNC_Symbol
Genes (8): ATP9A, CD79A, GCOM1, HBG1, JCHAIN, PAX1, PDK2, SHISA4
